Source: Rummagene, which extracts columns of genes from supplementary tables. Genes are given as human symbols even where the study used another organism, and not in the table's order.

Genes (1025): ABI3BP, ABL1, ACAA1, ACAN, ACE2, ACP1, ACP3, ACP6, ACRV1, ACVRL1, ACY3, ADA, ADAM12, ADAM15, ADAM22, ADAM23, ADAM8, ADAMTS1, ADAMTS15, ADAMTSL4, ADGRB1, ADGRB3, ADGRE1, ADGRE3, ADGRG3, ADH4, ADM, ADSL, AFAP1L1, AFAP1L2, AGR2, AGRP, AHNAK, AHNAK2, AHSA1, AIF1, AKAP8, AKT1S1, AKT2, AKT3, ALDH3A1, ALK, ALPI, AMDHD1, AMIGO2, ANKMY2, ANKRD11, ANP32E, ANXA10, ANXA2, AOC1, AP3B1, APBB1IP, APEX1, APIP, ARG1, ARHGEF12, ARHGEF2, ASGR1, ASPSCR1, ASS1, ATAD3B, ATE1, ATF1, ATF2, ATG16L1, ATOX1, ATP6AP2, ATP6V0D1, ATP6V1F, ATP6V1G1, ATP6V1G2, ATRAID, ATXN3, AXIN1, AZI2, B3GNT7, BACE1, BACH1, BAG4, BAG5, BAG6, BAIAP2, BANK1, BAX, BCAN, BCL2, BCL2L1, BCL2L15, BCR, BGN, BLNK, BMP4, BMP6, BMP7, BNIP3L, BOC, BOLA2, BPIFA2, BRD2, BSG, BTC, BTLA, BTN1A1, BTN3A2, BTNL9, C16orf89, C1QA, C1QL2, C1QTNF6, C4BPB, C8orf34, C9orf40, CA12, CA14, CA9, CALCA, CALCB, CALCOCO1, CALCOCO2, CALML4, CAMK4, CAMSAP1, CAPG, CAPN3, CAPS, CASP1, CASP10, CASP2, CASP4, CASP7, CASP8, CASP9, CAST, CBLB, CBLN4, CBS, CC2D1A, CCAR1, CCER2, CCK, CCL11, CCL19, CCL2, CCL20, CCL23, CCL25, CCL26, CCL28, CCL3, CCL4, CCL7, CCL8, CCN1, CCN4, CCND1, CD101, CD160, CD200, CD200R1, CD207, CD22, CD226, CD244, CD274, CD28, CD300E, CD300LB, CD302, CD33, CD38, CD4, CD40LG, CD5, CD6, CD63, CD7, CD70, CD79B, CD83, CD84, CD86, CDC26, CDCP1, CDH3, CDKN1A, CDNF, CDSN, CEACAM16, CEACAM19, CEACAM21, CEACAM3, CEACAM5, CEACAM8, CEBPA, CEBPB, CEMIP2, CENPS, CEP164, CES2, CES3, CFAP36, CFC1, CFDP1, CHCHD6, CHRM1, CHRM3, CHST2, CHUK, CKAP4, CLEC10A, CLEC12A, CLEC1A, CLEC4A, CLEC4C, CLEC4D, CLEC4G, CLEC5A, CLEC6A, CLEC7A, CLSTN2, CLSTN3, CLTA, CNP, CNPY4, CNTN2, CNTNAP2, COL24A1, COL28A1, COL9A1, COMMD9, COMT, CPE, CPVL, CRACR2A, CRADD, CRH, CRISP2, CRNN, CRTAM, CRYZL1, CSF1, CSF2, CSF2RB, CSF3, CSF3R, CSNK1D, CSRP3, CST5, CTF1, CTH, CTRC, CTRL, CTSF, CTSH, CTSO, CTSV, CX3CL1, CXADR, CXCL1, CXCL10, CXCL11, CXCL12, CXCL17, CXCL6, CXCL8, CXCL9, CYB5R2, CYLD, DAPK2, DAPP1, DBN1, DCN, DCPS, DCTN1, DCTN2, DCTN4, DDX21, DDX39A, DDX60, DECR1, DENR, DFFA, DGKA, DHPS, DHX36, DKK4, DLG4, DNAJA4, DNAJB1, DNAJC6, DNM1, DNM3, DNMBP, DNPEP, DPEP1, DPEP2, DPP10, DPP6, DPY30, DRAXIN, DSG3, DTNB, DTX3, DTX3L, DUT, DYNC1H1, DYNC1I2, EBAG9, ECE1, ECSIT, EDA2R, EDAR, EDNRB, EFHD2, EFNA4, EGFLAM, EGLN1, EHD4, EIF2S2, EIF4E, EIF4E2, ELOB, EML4, ENAH, ENDOU, ENPP1, ENPP6, ENTPD5, ENTPD6, EPB41L3, EPHA2, EPHB6, EPS8L2, ERBB4, EREG, ERF, ERG, ERN1, ERP44, ESR1, EVA1C, EVI5, EVL, EXOSC3, EZR, F3, FAF2, FAM3B, FAM3D, FASLG, FBXO28, FBXO40, FCAR, FCER1A, FCRL2, FCRL3, FCRL6, FGF19, FGF2, FGF21, FGF23, FGF5, FGFBP3, FGR, FHIT, FKBP10, FKBP15, FKBP4, FKBP5, FKBPL, FLRT2, FLT3, FLT3LG, FMNL1, FNDC1, FNTA, FOLH1, FOXJ3, FOXO1, FOXO3, FRZB, FSTL1, FURIN, FUS, FUT8, FXYD5, FYCO1, GALNT10, GALNT2, GALNT3, GAP43, GBA1, GBP2, GBP3, GCG, GCNT1, GDNF, GFAP, GFER, GFRA1, GFRA2, GFRA3, GFRAL, GIT1, GLIPR1, GLRX2, GMPR, GOPC, GP2, GPA33, GPC1, GPC5, GPD1, GPIHBP1, GPR15LG, GPR37, GRP, GRPEL1, GSDMD, GSTP1, GZMA, GZMB, GZMH, HAO1, HAVCR1, HBEGF, HCLS1, HDAC5, HDAC9, HEPH, HGF, HHEX, HIF1A, HLA-A, HMBS, HMOX2, HNMT, HNRNPA0, HNRNPUL1, HOMER3, HPGDS, HRAS, HRC, HRH1, HS6ST2, HSD11B1, HSP90B1, HSPA13, HSPB6, ICA1, ICAM4, ICOSLG, IDO1, IDS, IDUA, IFI30, IFIT1, IFIT3, IFNAR1, IFNB1, IFNG, IFNGR1, IFNGR2, IFNL4, IFNLR1, IGBP1, IGF1R, IGFL4, IGSF3, IKBKG, IL10, IL10RA, IL11, IL11RA, IL12B, IL12RB1, IL13, IL15, IL15RA, IL16, IL17A, IL17C, IL17D, IL17F, IL17RB, IL18, IL18R1, IL18RAP, IL1A, IL1B, IL2, IL20, IL20RA, IL22, IL22RA1, IL23R, IL2RB, IL31RA, IL32, IL33, IL36B, IL36G, IL36R, IL3RA, IL4, IL4R, IL5RA, IL6, IL7, IL9, IMPA1, INPP1, INPP5D, INPPL1, INSL5, IPCEF1, IQGAP2, IRAG2, IRAK1, IRAK1BP1, IRAK4, ISM1, ITCH, ITGA11, ITGAL, ITGAV, ITGB1BP2, ITGB6, ITGB7, ITM2A, ITPR1, JTB, KDR, KEL, KHK, KIAA0319, KIAA0319L, KIF22, KIF4A, KIFAP3, KIR3DL1, KITLG, KLB, KLHL41, KLK13, KLK15, KLRB1, KLRD1, KLRF1, KLRK1, KRT19, KRT5, KYAT1, KYNU, L1CAM, LAG3, LAIR2, LAMB1, LAMP3, LAT, LAT2, LATS1, LAYN, LCK, LCN15, LEFTY2, LGALS7, LIF, LIFR, LILRB4, LIPF, LMNB1, LMNB2, LMOD1, LPL, LPO, LRCH4, LRIG1, LRRC25, LRRC37A2, LRRFIP1, LRRN1, LTA4H, LTBP3, LTK, LUZP2, LXN, LY75, LY9, LY96, MAD1L1, MAFB, MAG, MAN1A2, MAP2K1, MAP2K6, MAP3K5, MAP4K5, MAPK9, MAPKAP1, MAPKAPK2, MAPT, MASP1, MATN3, MAVS, MCF2L, MDGA1, MECR, MEF2C, MELTF, MEP1A, METAP1D, METAP2, MILR1, MINDY2, MKI67, MKNK1, MLN, MME, MMP10, MMP12, MMP13, MOG, MORC3, MPP7, MPST, MS4A1, MSLN, MSTN, MTAP, MTDH, MUC13, MUC16, MUC20, MVK, MYL11, MYL3, MYO1E, MYO9B, NAAA, NACC1, NAGA, NAGK, NAPRT, NBEAL2, NBN, NCAN, NCKIPSD, NCR1, NCR3, NCR3LG1, NCS1, NDRG1, NDUFA5, NDUFAF2, NDUFB7, NDUFS6, NECAB2, NEFL, NELL1, NEO1, NFAT5, NFATC1, NFATC3, NFKB1, NFKBIE, NFU1, NFX1, NHEJ1, NIT1, NLGN1, NMI, NOS1, NOS2, NOS3, NPHS1, NPM1, NPPC, NPTXR, NPY, NQO1, NRTN, NT5C1A, NTF3, NUB1, NUCB2, NUDC, NUDCD3, NUMB, NUP50, NXPH3, OBP2B, OCLN, ODAM, OGA, OGFR, OSM, OTUD7B, PADI2, PADI4, PAEP, PAG1, PALM, PALM2AKAP2, PAPPA, PARP1, PBXIP1, PCBP2, PCDH12, PCDH7, PCDH9, PCDHB15, PCNA, PCSK7, PDCD1, PDCD1LG2, PDE4C, PDGFC, PDZK1, PER3, PFKFB2, PGF, PGLYRP3, PGM2, PGR, PHLDB1, PIK3AP1, PIKFYVE, PJA2, PKD2, PLA2G10, PLCG1, PLIN1, PLXNA4, PNLIPRP1, PNMA1, PNPT1, POF1B, POLR2F, POLR3F, POMC, PON2, PPIE, PPL, PPME1, PPP2R5A, PRDX1, PRDX6, PREB, PRELP, PRKAB1, PRKAR1B, PRKAR2A, PRKN, PRKRA, PROK1, PRRC1, PRRT3, PRTG, PSAPL1, PSIP1, PSMB11, PSMD1, PSMD5, PSMD9, PSME1, PSME2, PSMG3, PSMG4, PSPN, PSTPIP1, PTEN, PTGES2, PTH, PTH1R, PTK7, PTP4A3, PTPN1, PTPN11, PTPN14, PTPRB, PTPRK, PTPRN2, PTPRR, PTPRZ1, PXN, PYDC1, PYHIN1, RAB2B, RAB37, RAB3IL1, RAB44, RABGAP1L, RALB, RAMP2, RANBP2, RAP1GAP, RASGRP2, RBFOX3, RBKS, RBPMS, RC3H1, RECK, REG3G, RET, RFC4, RGCC, RGS8, RIGI, RILP, RIPK3, RNF135, RNF149, RNF213, RNF25, RNF41, ROBO2, RPH3A, RPL14, RSPO1, RSPO3, RTBDN, RTN4R, RYK, S100A11, S100A12, S100A13, S100A16, SAMD9L, SASH3, SAV1, SCAMP3, SCARB1, SCARB2, SCG2, SCGN, SCN4B, SCPEP1, SCRIB, SCRN1, SDHA, SDHAF4, SDHB, SEC13, SEL1L, SEPTIN8, SERPINB4, SERPINB5, SERPINB8, SERPINB9, SERPINI2, SETMAR, SEZ6, SEZ6L2, SFTPA2, SH2B3, SH2D1A, SH3PXD2B, SIGLEC10, SIGLEC6, SIGLEC7, SIGLEC8, SIGLEC9, SIKE1, SIL1, SIPA1, SIRT1, SIRT2, SIT1, SKAP1, SLA2, SLAMF7, SLAMF8, SLC16A1, SLIT2, SLITRK1, SLITRK2, SLITRK6, SLMAP, SMAD1, SMAD2, SMAD3, SMAD5, SMARCA4, SMPD1, SMURF1, SNAP25, SNCG, SNED1, SNX29, SNX5, SPATA2L, SPINK6, SPN, SPOCK1, SPRED2, SPRR3, SPRY2, SPTBN2, SRP14, SRPK2, SSB, ST3GAL1, STAMBP, STAT2, STK11, STK11IP, STK39, STX4, STX5, STX7, STX8, STXBP3, SULT2A1, SUMO1, SUSD4, SWAP70, SYT1, TAB2, TACSTD2, TAFA5, TARBP2, TARDBP, TAX1BP1, TCERG1, TCL1A, TFEB, TG, TGFA, TGFB1, TGFBR1, THPO, TIGAR, TIMP2, TK1, TLR1, TLR2, TLR3, TLR4, TMEM106A, TMEM25, TMPRSS11D, TMPRSS15, TMPRSS5, TNF, TNFAIP6, TNFAIP8, TNFRSF10A, TNFRSF10B, TNFRSF11A, TNFRSF11B, TNFRSF13B, TNFRSF13C, TNFRSF19, TNFRSF6B, TNFRSF9, TNFSF11, TNFSF12, TNFSF13, TNFSF14, TNFSF15, TNIP1, TNR, TOP2B, TP53, TP53BP1, TPMT, TPR, TPSAB1, TRIAP1, TRIM21, TRIM25, TRIM40, TRIM41, TRIM5, TRIM58, TRIP11, TSC22D3, TSLP, TXLNA, TYMS, UBA52, UBAC1, UBE2B, UBE2E2, UBE2Z, UBL4A, UBOX5, UBR2, UNG, USO1, USP8, VAMP8, VAV3, VEGFA, VEGFB, VEGFD, VGF, VNN2, VPS54, VRK3, VSIG10L, VSNL1, VWA1, VWC2, WAS, WASF3, WASL, WDR91, WFDC3, WIF1, WNT9A, WWP2, XCL1, XIAP, YES1, YOD1, ZBP1, ZBTB16, ZBTB17, ZC3H12A, ZC3H12D, ZER1, ZFAND2B
Column: 41467_2026_77925_MOESM4_ESM.xlsx-Figure_5-Figure_5; 41467_2026_77925_MOESM4_ESM.xlsx-Figure_5-Unnamed_6

Paper: PMC13720204
